Gene lists read by software from the paper's tables and supplementary files (Rummagene). Names were converted to human gene symbols, whatever the organism studied; row order is not kept.

Genes (662): ABCA1, ABHD17B, ACAA2, ACER2, ACO1, ACOT12, ADAMTS12, ADAMTS19, ADAMTS6, ADAMTSL1, ADGRV1, AGGF1, AGTPBP1, AGXT2, AK3, ALDH1A1, ALDH7A1, ALDOB, ALPK2, AMACR, ANKDD1B, ANKRA2, ANKRD31, ANKRD34B, ANKRD55, ANXA1, AOPEP, AP3B1, AP3S1, APBA1, APC, APH1A, APTX, AQP3, ARB2A, ARHGEF28, ARHGEF39, ARID3C, ARK2C, ARK2N, ARL15, ARRDC3, ARSB, ARSK, ATG10, ATG12, ATOSB, ATP5F1A, ATP5ME, ATP8B1, AUH, B4GALT1, BDP1, BHMT2, BNC2, BRD10, BRIX1, BTF3, C18orf32, C18orf54, C1QTNF3, C5orf34, C5orf63, C6, C7, C9, C9orf72, C9orf85, CA9, CAAP1, CAMK4, CAPSL, CARNMT1, CARTPT, CAST, CCBE1, CCDC112, CCDC125, CCDC152, CCDC171, CCL19, CCNH, CCNO, CD180, CD274, CDC14B, CDC20B, CDC37L1, CDC42SE2, CDK7, CDKN2B, CDO1, CELF4, CEMIP2, CENPH, CENPK, CEP120, CEP78, CER1, CERT1, CETN3, CFAP53, CFC1B, CHD1, CHRNB3, CHSY3, CKMT2, CKS2, CLTA, CMYA5, CNTFR, CNTLN, CNTNAP4, COMMD10, CORO2A, COX7C, CPLANE1, CPLX1, CPLX4, CREB3, CRHBP, CTIF, CTSL, CTXN3, CWC27, DAB2, DAPK1, DCAF10, DCAF12, DCC, DCP2, DCTN3, DDX4, DENND4C, DEPDC1B, DGKQ, DHFR, DHX29, DIMT1, DIRAS2, DMGDH, DMRT1, DMRT2, DMRT3, DMXL1, DNAI1, DNAJA1, DNAJB5, DNAJC21, DNAJC25, DOCK8, DTWD2, DYM, ECPAS, EDIL3, EFNA5, EGFLAM, ELAC1, ELAVL2, ELL2, ELOVL7, ELP1, EMB, ENC1, ENTREP1, EPB41L4A, EPG5, ERAP1, ERBIN, ERCC6L2, ERCC8, ERMP1, ESM1, F2R, F2RL1, F2RL2, FAM151B, FAM169A, FAM174A, FAM219A, FAM81B, FANCC, FANCG, FBN2, FBP1, FBP2, FBXL17, FBXO10, FBXO4, FCHO2, FECH, FEM1C, FER, FGF10, FKTN, FNTA, FOCAD, FOXB2, FOXD1, FOXE1, FREM1, FRMD3, FRMPD1, FSD1L, FST, FXN, FYB1, GADD45G, GAK, GALT, GAS1, GBA2, GCNT1, GCNT4, GDA, GDNF, GFM2, GHR, GIN1, GKAP1, GLDC, GLIS3, GLRX, GNA14, GNAQ, GNE, GOLM1, GOLPH3, GPBP1, GPX8, GRAMD2B, GRHPR, GRIN3A, GRP, GTF2H2, GZMA, GZMK, HABP4, HACD4, HAPLN1, HAUS1, HAUS6, HCN1, HDHD2, HEMGN, HEXB, HINT1, HINT2, HMGCR, HMGCS1, HNRNPK, HOMER1, HOOK3, HSD17B3, HSD17B4, HSDL2, HSPB3, HTR1A, IDNK, IDUA, IER3IP1, IFNB1, IFNE, IFT74, IL11RA, IL31RA, IL6ST, IL7R, INIP, IPO11, IQGAP2, ISCA1, ISL1, ISOC1, ITGA1, ITGA2, JAK2, JMY, KANK1, KATNAL2, KCMF1, KCNN2, KCNV2, KDM4C, KGD4, KIAA0825, KIAA1328, KIAA1958, KIF24, KIF27, KIF2A, KLF4, KLF9, LHFPL2, LIFR, LINGO2, LIPG, LIX1, LMAN1, LMBRD2, LMNB1, LNPEP, LOX, LOXHD1, LPAR1, LPL, LRRC19, LURAP1L, LYRM7, LYSMD3, MACIR, MALT1, MAMDC2, MAN2A1, MAP1B, MAP3K1, MAPK4, MARVELD2, MAST4, MBLAC2, MCC, MCCC2, MCTP1, ME2, MED18, MEF2C, MEGF10, MELK, MEX3C, MIER3, MINAR2, MLANA, MLLT3, MOB3B, MOCS2, MPDZ, MRO, MRPL17, MRPL50, MRPS27, MRPS30, MSH3, MSMP, MTAP, MTMR12, MTREX, MTX3, MUSK, MYO5B, MYORG, NAA35, NADK2, NAIP, NANS, NARS1, NCBP1, NDUFAF2, NDUFS4, NEDD4L, NFIB, NFIL3, NIM1K, NIPBL, NIPSNAP3A, NLN, NMRK1, NNT, NOL6, NPR2, NPR3, NR2F1, NREP, NRG1, NSA2, NTRK2, NUDT12, NUDT2, NUP155, NXNL2, OCLN, ONECUT2, OSMR, OSTF1, OTP, OXCT1, PAIP1, PALM2AKAP2, PAM, PARP8, PAX5, PCGF3, PCSK1, PCSK5, PDE4D, PDE6B, PDE8B, PDZD2, PELO, PGAP4, PGGT1B, PGM5, PHAX, PIAS2, PIGG, PIGO, PIK3C3, PIK3R1, PIP5K1B, PJA2, PLAA, PLCXD3, PLGRKT, PLIN2, PLK2, PLPP1, POC5, POFUT3, POLI, POLK, POLR1E, POLR3G, PPIC, PPIP5K2, PPWD1, PRDM6, PRKAA1, PRKACG, PRLR, PRR16, PRRC1, PRUNE2, PRXL2C, PSAT1, PSD3, PSIP1, PSTPIP2, PTAR1, PTBP3, PTCD2, PTCH1, PTGER4, PTGR1, PTPRD, PUM3, QNG1, RAB27B, RAB3C, RAD1, RAD17, RAD23B, RAI14, RANBP3L, RASA1, RASEF, RASGRF2, RAX, RBP4, RCL1, REEP5, RFESD, RFK, RFX3, RGMB, RGP1, RGS7BP, RHOBTB3, RIC1, RICTOR, RIGI, RIMOC1, RIOK2, RIT2, RLN3, RMI1, RNF170, RNF180, RNF20, RNF38, ROR2, RORB, RPL17, RPL37, RPP25L, RPS23, RPS6, RUSC2, RXFP3, S100Z, S1PR3, SAXO1, SCAMP1, SEC11C, SECISBP2, SELENOP, SEMA4D, SEMA6A, SERF1A, SERINC5, SETBP1, SETD9, SGTB, SH3GL2, SHB, SHC3, SHLD3, SHOC1, SIGLEC15, SIGMAR1, SKA1, SKIC3, SKOR2, SKP2, SLC12A2, SLC14A1, SLC1A1, SLC1A3, SLC24A2, SLC25A46, SLC25A51, SLC26A1, SLC27A6, SLC28A3, SLC30A5, SLC35D2, SLC38A9, SLC44A1, SLC45A2, SLC46A2, SLC49A3, SLCO4C1, SLCO6A1, SLF1, SMAD2, SMAD4, SMAD7, SMARCA2, SMC2, SMC5, SMIM15, SMU1, SNAPC3, SNCAIP, SNX18, SNX2, SNX24, SNX30, SPAG8, SPEF2, SPIN1, SPINK4, SPMIP10, SPMIP6, SPTLC1, SREK1, SREK1IP1, SRFBP1, SRP19, SSBP2, ST8SIA3, ST8SIA4, ST8SIA5, STARD4, STARD6, STOML2, SUB1, SUSD1, SV2C, SVEP1, SYK, SYT4, TAF1C, TAF9, TAL2, TARS1, TBC1D2, TBCA, TCF4, TDRD7, TEK, TENT2, TESK1, THAP1, THBS4, TICAM2, TJP2, TLE1, TLE4, TLN1, TMC1, TMED7, TMEM161B, TMEM167A, TMEM171, TMEM174, TMEM175, TMEM215, TMEM232, TMEM252, TMEM267, TMEM38B, TMEM8B, TMOD1, TNFAIP8, TNPO1, TOMM5, TOPORS, TPGS2, TPM2, TPPP2, TRABD2A, TRAPPC13, TRIM14, TRIM23, TRIM36, TRMT10B, TRPM3, TRPM6, TSTD2, TTC23L, TTC33, TTC39B, TUSC1, TUT7, TXNDC2, TXNL1, TYRP1, UBAP1, UBAP2, UBE2R2, UBQLN1, UGCG, UHRF2, UNC13B, UTP15, VCAN, VCP, VLDLR, VPS13A, WDR36, WDR41, WDR7, WDR70, XPA, XRCC4, YTHDC2, ZBTB35, ZBTB5, ZBTB7C, ZCCHC7, ZCCHC9, ZDHHC21, ZFAND5, ZFR, ZFYVE16, ZNF366, ZNF367, ZNF462, ZNF474, ZNF532, ZNF608, ZNG1A, ZSWIM6
Column: supp_gr.230433.117_Supplemental_Table_S4.xlsx-Sheet1-Legend_Properties_of_ancestral_Z-linked_genes_assessed_in_this_study
Caption: Supplemental Material

Genes (500): ABCB7, ABCD1, ACE2, ACOT9, ACSL4, ADGRG2, ADGRG4, AFF2, AGTR2, AIFM1, AKAP14, AKAP4, ALAS2, ALG13, AMELX, AMER1, AMMECR1, AMOT, ANOS1, AP1S2, APEX2, APLN, APOO, APOOL, AR, ARAF, ARHGAP36, ARHGAP4, ARHGAP6, ARHGEF6, ARHGEF9, ARL13A, ARR3, ARX, ASB11, ASB12, ASB9, ATG4A, ATP11C, ATP1B4, ATP2B3, ATP6AP1, ATP6AP2, ATP7A, ATRX, AVPR2, BCAP31, BCOR, BCORL1, BEND2, BGN, BMP15, BMX, BRCC3, BRS3, BRWD3, BTK, C1GALT1C1, CA5B, CACNA1F, CAPN6, CASK, CCDC120, CCDC160, CCDC22, CCNB3, CD40LG, CD99L2, CDK16, CDKL5, CDX4, CENPI, CETN2, CFP, CHIC1, CHM, CHMP1B, CHRDL1, CHST7, CITED1, CLCN4, CLCN5, CLDN2, CLIC2, CLTRN, CNGA2, CNKSR2, COX7B, CSTF2, CTPS2, CUL4B, CXCR3, CYBB, CYLC1, CYSLTR1, DACH2, DCAF8L1, DCX, DDX3X, DGAT2L6, DGKK, DIAPH2, DKC1, DLG3, DMD, DNASE1L1, DOCK11, DRP2, DUSP21, DUSP9, DYNLT3, EBP, EDA, EDA2R, EFHC2, EFNB1, EGFL6, EIF1AX, EIF2S3, ELF4, ELK1, EMD, ENOX2, ERAS, ERCC6L, ESX1, F8, F9, FAAH2, FAM120C, FAM199X, FAM3A, FAM50A, FANCB, FATE1, FGD1, FGF13, FGF16, FHL1, FLNA, FMR1, FMR1NB, FOXO4, FOXP3, FOXR2, FRMD7, FRMPD3, FRMPD4, FTSJ1, FUNDC1, FUNDC2, G6PD, GAB3, GABRA3, GABRE, GABRQ, GATA1, GCNA, GDI1, GDPD2, GEMIN8, GJB1, GK, GLA, GLOD5, GNL3L, GPC3, GPC4, GPKOW, GPM6B, GPR101, GPR119, GPR143, GPR173, GPR174, GPR34, GPR50, GPR82, GRIA3, GRIPAP1, GRPR, GSPT2, GUCY2F, GYG2, HAUS7, HCCS, HCFC1, HDAC6, HDAC8, HDX, HEPH, HMGB3, HMGN5, HPRT1, HS6ST2, HSD17B10, HTATSF1, HTR2C, HUWE1, IDH3G, IDS, IGBP1, IKBKG, IL13RA1, IL13RA2, IL1RAPL1, IL1RAPL2, IL2RG, IQSEC2, IRAK1, IRS4, ITGB1BP2, ITIH6, ITM2A, JADE3, KCND1, KCNE5, KCTD12, KDM5C, KDM6A, KIF4B, KLF8, KLHL13, KLHL15, KLHL34, KLHL4, L1CAM, LAMP2, LANCL3, LAS1L, LHFPL1, LONRF3, LPAR4, LRCH2, MAGEA1, MAGEB17, MAGEB5, MAGEB6, MAGED2, MAGEE1, MAGEH1, MAGIX, MAGT1, MAMLD1, MAP3K15, MAP7D2, MAP7D3, MBNL3, MBTPS2, MCF2, MCTS1, MECP2, MED12, MED14, MID1IP1, MMGT1, MORC4, MOSPD1, MOSPD2, MPP1, MSL3, MSN, MTCP1, MTM1, MTMR1, MTMR8, MXRA5, NAA10, NALF2, NAP1L3, NCBP2L, NDP, NDUFA1, NDUFB11, NEXMIF, NHS, NHSL2, NKAP, NKRF, NLGN3, NLGN4X, NONO, NOX1, NR0B1, NRK, NSDHL, NUP62CL, NXT2, NYX, OCRL, OFD1, OGT, OPHN1, OR13H1, OTC, OTUD5, P2RY4, PABIR2, PABIR3, PAK3, PASD1, PCDH11X, PCDH19, PCSK1N, PCYT1B, PDHA1, PDK3, PDZD11, PDZD4, PFKFB1, PGK1, PGRMC1, PHEX, PHF6, PHF8, PIGA, PIM2, PIN4, PIR, PLP1, PLP2, PLS3, PLXNA3, PLXNB3, PNCK, PNMA3, PNMA5, PNPLA4, POF1B, POLA1, PORCN, POU3F4, PPEF1, PPP1R3F, PQBP1, PRAF2, PRDX4, PRICKLE3, PRKX, PRRG1, PRRG3, PSMD10, PTCHD1, PUDP, RAB33A, RAB39B, RAB41, RAI2, RAP2C, RBBP7, RBM10, RBM3, RBM41, RBMX, RBMX2, RENBP, REPS2, RGN, RHOG, RIBC1, RIPPLY1, RLIM, RNF113A, RNF128, RP2, RPGR, RPL10, RPL36A, RPL39, RPS4X, RPS6KA3, RPS6KA6, RRAGB, RS1, S100G, SAGE1, SASH3, SAT1, SATL1, SH2D1A, SH3BGRL, SH3KBP1, SLC10A3, SLC16A2, SLC25A14, SLC25A43, SLC25A5, SLC25A53, SLC35A2, SLC38A5, SLC51A, SLC6A14, SLC6A8, SLC7A3, SLITRK4, SMARCA1, SMC1A, SMPX, SMS, SNX12, SOWAHD, SOX3, SPIN2A, SPIN3, SRPK3, SRPX, SRPX2, SSR4, STAG2, STARD8, STK26, STS, SUV39H1, SYAP1, SYN1, SYP, SYTL4, SYTL5, TAB3, TAF1, TAF7L, TAF9B, TAGAP, TBC1D25, TBC1D8B, TBL1X, TBX22, TCEANC, TENM1, TENT5D, TEX11, TEX28, TFE3, THOC2, TIMM17B, TIMM8A, TIMP1, TKTL1, TLR7, TMEM164, TMEM185A, TMEM187, TMEM255A, TMEM31, TMEM35A, TMEM47, TMLHE, TMSB4X, TNMD, TRAPPC2, TREX2, TRMT2B, TRO, TRPC5, TSC22D3, TSPAN6, TSPAN7, TSPYL2, TSR2, TXLNG, TYW2, UBA1, UBE2A, UBL4A, UBQLN2, UPF3B, UPRT, USP11, USP27X, USP51, USP9X, UTP14A, UXT, VBP1, VEGFD, VGLL1, VMA21, VSIG1, VSIG4, WAS, WDR13, WDR44, WDR45, WNK3, WWC3, XIAP, XK, XKRX, XPNPEP2, YIPF6, YY2, ZBTB33, ZC3H12B, ZC4H2, ZDHHC15, ZDHHC9, ZFX, ZIC3, ZMYM3, ZRSR2
Column: supp_gr.230433.117_Supplemental_Table_S3.xlsx-Ancestral_X_genes-Legend_Properties_of_ancestral_X-linked_genes_assessed_in_this_study
Caption: Supplemental Material

Paper: PMC5880238
